Paper: PMC10286470
Source: Rummagene, which extracts columns of genes from supplementary tables. Genes are given as human symbols even where the study used another organism, and not in the table's order.

Column: 13024_2023_Article_633.pdf-10-Nearest_Gene
Genes (6): MLYCD OSGIN1 CYP27C1 PTPRD BIN1 NCALD
